Gene lists read by software from the paper's tables and supplementary files (Rummagene). Names were converted to human gene symbols, whatever the organism studied; row order is not kept.

Genes (9): ELK1 RELB TP53 ATF4 IRF3 STAT1 CEBPB TFEB STAT3
Column: sciadv.adw4153_sm.pdf-20-Transcription_Factors

Genes (5): OPTN NBR1 CALCOCO2 BCL2L13 FUNDC1
Column: sciadv.adw4153_sm.pdf-21-Protein_1

Paper: PMC12507004
